Paper: PMC8228544
Source: Rummagene, which extracts columns of genes from supplementary tables. Genes are given as human symbols even where the study used another organism, and not in the table's order.

Column: ijerph-18-06216.nxml--Participants
Caption: most severe level of blindness. The demographic information of the participants is summarized in **Table 2**  Demographic information of participants for main experimentS1S2S3S4S5S6S7S8S9S10S11S12S13S14S15S16S17S18S19S20S21S22S23S24S25S26S27S28S29S30S31S32S33S34S35
Genes (19): FAU HTR1E PSMD1 RPS13 RPS15 RPS16 RPS17 RPS18 RPS19 RPS20 RPS21 RPS23 RPS24 RPS25 RPS26 RPS27 RPS28 RPS29 RPS5
